Paper: PMC7709420
Source: Rummagene, which extracts columns of genes from supplementary tables. Genes are given as human symbols even where the study used another organism, and not in the table's order.

Column: 12920_2020_835_MOESM5_ESM.doc-0-Genes_in_the_node
Genes (8): ACTB, BCAR1, EZR, F11R, ITGB2, PTPN11, RAC2, RAPGEF4
